Source: Rummagene, which extracts columns of genes from supplementary tables. Genes are given as human symbols even where the study used another organism, and not in the table's order.

Genes (42): ABCA6, AKAP7, ARID1A, BAX, BRCA2, CBR3, CDC42EP1, CEBPA, COL5A3, CYP1B1, DHFR, EPHA3, F2RL2, FCAMR, FH, GATA3, GOLGA6L6, IKBKE, KANK3, KIF6, LCE4A, M6PR, MEF2B, MUC6, NEFH, NRP2, PAK3, PIK3CA, PRDM1, QKI, RGPD3, RPTN, SEMA3C, SLC28A3, SMARCA4, SRBD1, SVIL, THAP3, TRIM48, UBE4A, WDTC1, ZNF479
Column: 41698_2025_1087_MOESM1_ESM.pdf-11-Gene_name

Genes (43): ABCB1, AKR1C2, ARID1B, BCL2, BRD3, CCN6, CDC7, CENPH, CREBBP, CYP21A2, DHX8, EPHA5, FAM174B, FCGBP, FKBP9, GATA4, GOT1L1, HMGXB4, IKZF1, KAT6A, KIT, LGALS9B, MAGI2, MEN1, MUTYH, NF1, NSD1, PALB2, PIK3CB, PREX2, RAC1, RGS12, RPTOR, SEMA5B, SLC29A1, SMARCB1, SRC, SYK, THAP5, TRIM51, UBR5, ZNF516, ZNG1F
Column: 41698_2025_1087_MOESM1_ESM.pdf-11-Unnamed_0

Genes (42): ABCC11, ADGRA2, AKT1, ARID2, BCL2L1, BRD4, CDC73, CEP162, CRKL, CYP2C19, DICER1, EPHA7, FAM186A, FCGR3A, FLCN, GATA6, HNF1A, IL7R, KAT6B, KLF4, LIG1, MAN1B1, MET, MVK, NF2, NTRK1, PIK3CG, PRKAR1A, PRKN, RAD50, RHPN2, RRM1, SELENOP, SLC2A5, SMO, SRD5A2, TAF1, TMBIM4, TRMT10C, UGT1A1, WT1, ZNF527
Column: 41698_2025_1087_MOESM1_ESM.pdf-11-Unnamed_1

Genes (43): ABCC2, AKT2, ART5, BCL2L11, BRIP1, CCKBR, CDCP2, CEP164, CRLF2, CYP2C8, EPHB1, FCRLA, FLT1, GCNT2, GRIK2, HNRNPL, INHBA, KCNB2, KLHL6, LIMCH1, MAP2K1, MITF, MYB, NFE2L2, NTRK2, PAX5, PIK3R1, PRKCH, RAD51, RIC8A, RSBN1L, SERPINA10, SLC35F5, SNCAIP, SRGAP3, TAF1B, TENT5C, TMEM106B, TRRAP, UHRF1, UTP25, XPC, ZNF605
Column: 41698_2025_1087_MOESM1_ESM.pdf-11-Unnamed_2

Genes (43): ABCC4, AKT3, ASPM, BCL2L2, BTG1, CCND1, CDH1, CHD2, CROCC, CYP2D6, DLEC1, ERBB2, FGF10, FLT3, GARIN5B, GGH, GRIN2A, HRAS, INPP4B, KCNJ5, KMT2A, LMAN1, MAP2K2, MLH1, MYC, NFKBIA, NTRK3, PBRM1, PIK3R2, PRKCI, RAF1, RICTOR, RUNX1, SETBP1, SLC35G2, SNX13, SRPRA, TBC1D23, TMEM37, TSC1, ULK4, XPO1, ZNF703
Column: 41698_2025_1087_MOESM1_ESM.pdf-11-Unnamed_3

Genes (43): ABCF1, ALK, ASXL1, BCL6, BTK, CCND2, CDH5, CHD4, CSF1R, CYP3A4, DNMT3A, ERBB3, FANCA, FGF14, FLT4, GGT1, GRM3, HSD3B1, IRF2, KDM5A, KMT2C, LMO1, MAP2K4, MLLT3, MYCL, NFXL1, NUP155, PCDH12, PIP4K2A, PRKDC, RALY, RIN3, RUNX1T1, SETD2, SLC36A2, SOCS1, SRSF2, TBK1, TMEM60, TSC2, UMPS, XRCC1, ZNF717
Column: 41698_2025_1087_MOESM1_ESM.pdf-11-Unnamed_4

Genes (42): ABCG2, AMER1, ATM, BCL6B, CCND3, CDK12, CHEK1, CSMD3, CYP3A5, DOT1L, EMSY, ERBB4, FANCC, FGF19, FMN2, GID4, GSK3B, HSP90AA1, IRF4, KDM5C, KMT2D, MAP3K1, MPL, MYCN, NIPBL, NUP93, PDCD1LG2, PKD1L2, PRKRA, RANBP2, RNF145, SCAI, SF3B1, SLC3A2, SOD2, SSTR4, TBX3, TMEM97, TSHR, UPF3A, XRCC2, ZNF776
Column: 41698_2025_1087_MOESM1_ESM.pdf-11-Unnamed_5

Genes (42): ABL1, ANK2, ATR, BCOR, CCNE1, CDK4, CEP20, CHEK2, CTCF, CYP4B1, DPYD, ERCC1, FANCD2, FGF23, GLI1, GSTM5, HSPA8, IRS2, KDM6A, KPNA2, MCCC2, MRE11, MYD88, NKX2-1, OPRK1, PDE11A, PLCG2, PROSER3, RARA, RNF213, SCYL2, SH3GL1, SLC6A18, SOX10, ST18, SZRD1, TCERG1, TNFAIP3, TTK, USP35, XYLT2, ZNF814
Column: 41698_2025_1087_MOESM1_ESM.pdf-11-Unnamed_6

Genes (42): ABL2, ANKRD36, ATRX, BCORL1, BICRA, C21orf58, CCR5, CDK6, CIC, CTNNA1, DAXX, DYNC2H1, ERCC2, FANCE, FGF3, FOXL2, GSTO1, HTR1E, ISX, KDR, KRAS, MCHR2, MSH2, MYL1, NOTCH1, OR11H4, PDE7A, PMS2, PRPF19, RB1, RNF43, SDHA, SI, SLCO1B3, SOX11, STAG2, TEAD2, TNFAIP6, TTLL10, USP36, ZBTB2, ZNF844
Column: 41698_2025_1087_MOESM1_ESM.pdf-11-Unnamed_7

Genes (41): ACTR3B, ANO10, AURKA, BCR, C22orf31, CD274, CDK8, CLASP1, CTNNB1, DCP1B, EBPL, ERG, FANCF, FGF4, FOXP1, GNA11, GSTP1, IDH1, ITPA, KEAP1, KRT15, LRP1B, MCL1, MSH3, MYOM1, NOTCH2, OR2B11, PDGFRA, POLD1, PRSS8, RBM10, ROCK1, SDHB, SIK2, SLIT2, SOX2, STAT3, TNFRSF14, TVP23A, VEGFA, ZFP37
Column: 41698_2025_1087_MOESM1_ESM.pdf-11-Unnamed_8

Genes (42): ACVR1B, APC, AURKB, BEND5, C8orf34, CD3G, CDKN1A, CLDN16, CUL3, DDHD1, EGFR, ERRFI1, FANCG, FGF6, FRS2, GNA13, H3-3A, IDH2, JAK1, KEL, KRT4, LRP2, MCMDC2, MSH6, NBEA, NOTCH3, OR52D1, PDGFRB, POLE, PRX, RBM27, ROS1, SDHC, SKIDA1, SLK, SOX9, STAT4, TERT, TOMM70, TXNDC2, VEZT, ZFR2
Column: 41698_2025_1087_MOESM1_ESM.pdf-11-Unnamed_9

Genes (41): ADAMTS10, AR, AXIN1, BLM, CARD11, CD79A, CDKN1B, CLIP1, CUZD1, DDR2, EHBP1, ESR1, FANCL, FGFR1, FUBP1, GARRE1, GNAQ, HAVCR1, IFI27, JAK2, LTA, MDM2, MTHFR, NBN, NPM1, OR5K4, PDK1, POLI, PTCH1, RBM5, RP1L1, SDHD, SLAMF1, SLX4, SPATA3, STK11, TET2, TOP1, TYMS, VHL, ZNF217
Column: 41698_2025_1087_MOESM1_ESM.pdf-11-Unnamed_10

Genes (41): ADNP, ARAF, AXL, BMPR2, CASP5, CD79B, CDKN2A, CLOCK, CYB5R4, DDX11, ELFN1, ESR2, FAS, FGFR2, GABRA6, GNAS, HGF, IFITM3, JAK3, LURAP1L, MDM4, MINAR1, MTOR, NCOA3, NQO1, OR6C76, PHGR1, POTEC, PTEN, RET, RPL8, SEC31A, SLC11A2, SMAD2, SPEN, STMN1, TFAM, TOP2A, U2AF1, VIT, ZNF365
Column: 41698_2025_1087_MOESM1_ESM.pdf-11-Unnamed_11

Genes (41): AGAP9, ARFRP1, BAP1, BRAF, CBFB, CDA, CDKN2B, CNDP1, CRACD, CYLD, DDX23, EP300, ESRRA, FAT1, FGFR3, GATA1, GNLY, HIF1A, IGF1R, JPH4, LYN, MED12, MUC2, NCOA6, NR1H2, OR8I2, PIK3C2B, PPP2R1A, PTGS2, RETNLB, RPS12, SELE, SLC19A1, SMAD3, SPOP, SUFU, TGFBR2, TP53, UBA7, WDR37, ZNF429
Column: 41698_2025_1087_MOESM1_ESM.pdf-11-Unnamed_12

Genes (42): AHNAK, ARHGAP5, BARD1, BRCA1, CBL, CDC27, CDKN2C, CFAP251, COBLL1, CYP19A1, DEFB126, EPCAM, EZH2, FBXW7, FGFR4, GATA2, GOLGA6L4, H3C2, IGF2, JUN, KIF25, LCE1F, LZTR1, MED13, MUC4, NCOR2, NRAS, ORAI1, PIK3C3, PPP6C, PTPN11, RFX3, RPS9, SELPLG, SLC22A2, SMAD4, SPTA1, SULT1A1, THAP2, TPMT, UBE3C, ZNF462
Column: 41698_2025_1087_MOESM1_ESM.pdf-11-Unnamed_13

Paper: PMC12373740
